Gene lists read by software from the paper's tables and supplementary files (Rummagene). Names were converted to human gene symbols, whatever the organism studied; row order is not kept.

Genes (6): IFI27, IFI44L, IFIT1, ISG15, RSAD2, SIGLEC1
Column: jci-134-163604-s192.xlsx-Fig_5A-Unnamed_0

Paper: PMC10866661
